Paper: PMC9035718
Source: Rummagene, which extracts columns of genes from supplementary tables. Genes are given as human symbols even where the study used another organism, and not in the table's order.

Column: mmc2.xlsx-ImmuneMarkers-Protein
Caption: by referring to known markers. The identication markers for each subset are summarized in **Table S1**  Table S1. Full list of marker genes used for the designation of immune cell types, related to Star Methods
Genes (251): NFKBIA, RORC, CD1C, HSPB1, GPR183, SLC40A1, ANXA2, IL4R, RETN, KLK1, IL4I1, CX3CR1, IER2, FCER1A, FANK1, TYROBP, SSR4, CSF2, ABI3, DPEP1, CD52, PTPN1, HLA-DPA1, LGALS1, CD83, UBE2S, CLEC4E, SPON2, CD14, FCER1G, C1QA, CD68, FOLR2, SLC4A10, PLPP5, ZBTB32, MYC, GZMK, CD160, CXCR4, CD27, SOCS3, KIT, KLRD1, EGR2, ITGAX, OTUD5, TCF4, SPINK2, PTPRC, AQP3, SSPN, MT1E, HLA-DRB1, KPNA2, TUBA1B, TUBB4B, HOPX, PPA1, IFI6, CD40LG, ICA1, MAF, LEF1, LYZ, HLA-DQA1, JCHAIN, XCL2, ISG20, C12orf75, FGR, IFI44, IFI44L, CSF1R, GNLY, HLA-DPB1, RHOC, CORO1B, SLC1A5, CCL5, S100A12, ARPC1B, NOSIP, IGLL1, S100A10, TCL1A, CRIP1, CXCR6, IL18RAP, NFKBID, HMGB2, EGR3, LILRA4, CHI3L2, RCAN3, FGFBP2, CLU, DUT, FXYD5, CKS2, NKG7, ITGA1, VIM, HSPA5, KLRG1, FTL, PTTG1, PCLAF, ITM2C, CD81, RNASE2, CDC20, CXCR5, PCNA, ARID5B, CD1E, SAMD9L, THY1, TNF, MTHFD2, FOLR3, GNG11, STMN1, H4C3, KLRC1, NCR3, LGMN, TUBB1, TYMS, RRM2, SELENOP, CAVIN2, DUSP2, S100A8, RTKN2, CR2, TSC22D3, IRF7, FABP4, CD3D, CCL4, NRGN, DNASE1L3, MYL9, MARCO, RGS10, MACROD2, NUPR1, SPARC, CTLA4, HLA-DQB1, IFNG, PPBP, IL7R, CD74, XCL1, HCK, DUS2, CD19, IL1R1, FCER2, FCGR3A, PTGDS, MAL, HMOX1, UBE2C, TOP2A, ZNF683, C1QC, TREM2, PLBD1, CD4, LST1, GBP2, FCRL5, KLRF1, JAML, CD8B, PF4, VCAN, IGLL5, ITGA2B, MNDA, APOE, IFIT3, CLEC9A, CD8A, MX1, PRF1, SLC3A2, MS4A7, IRF8, NR4A1, EIF4EBP1, TIMP1, BCL11A, WARS1, CD72, CXCR3, TXNIP, GSTP1, CPNE5, TNFRSF18, CD274, PSAT1, IFIT1, ISG15, TUBB, LTB, ITGAD, CD69, CCDC50, STAC3, TCF7, TSHZ2, ALDOC, S100A9, COCH, IL2RB, APLP2, C1QB, CD5L, MRC1, FABP5, TNFRSF4, KLRB1, HES4, IL2RA, MT1X, TNFSF13B, GZMB, NCR1, CCL3, SELL, SDC1, MT1G, CCR7, NCAM1, IL22, CD24, MKI67, HERPUD1, FOXP3, EIF1, APOC1, LGALS2, ITGB1, SMIM14, CMC1, FCRL3, SPIB
